Paper: PMC9351355
Source: Rummagene, which extracts columns of genes from supplementary tables. Genes are given as human symbols even where the study used another organism, and not in the table's order.

Column: pnas.2121453119.sd01.xlsx-S1_DEGs_Limma_Voom-DEGs_P_0_05_and_Log2FC_0_5
Genes (5): ZC3HAV1, TPM2, TIMP3, MYEF2, TNFRSF10D

Column: pnas.2121453119.sd01.xlsx-S1_DEGs_Limma_Voom-Unnamed_1
Genes (10): COL4A1, GET1, TPM2, TNFRSF10D, MYEF2, CERK, TIMP3, NT5DC2, SEC31A, ERAP2

Column: pnas.2121453119.sd01.xlsx-S1_DEGs_Limma_Voom-Unnamed_3
Genes (6): HSPA8, BNIP3, ZNF121, CRISPLD1, IFI16, PRXL2A

Column: pnas.2121453119.sd01.xlsx-S1_DEGs_Limma_Voom-Unnamed_4
Genes (532): TET1, PITX2, PCDHGB7, ELN, SLC7A5, BBS4, CDC6, PDE4D, ADAMTS6, GDF15, PABPC4L, DNER, SACK1D, PRAG1, RASL11A, CMTM4, VCAN, CLN8, ATPSCKMT, PREPL, SPEG, SULF1, PSPH, DDIT3, SAT1, UBALD2, FAM168B, PSAT1, PDZD8, KIF26B, PRSS35, TENM3, ADGRA3, ADORA1, HR, EFEMP1, RUNX3, RNF152, ADAMTS1, RAB43, PCDHGB4, SLC22A5, PTX3, INHBE, HMGCS1, CTH, OSBPL6, PHLDA1, EMX2, PRKAB2, CSF2, ADCY4, CIMAP1B, IGFBP3, TSTD3P, ZIC1, ANK1, OXTR, ATF3, FOXF2, SLCO4A1, KLF8, LAMC3, UBL3, KRT19, CHI3L1, HRH1, PCDHGB3, COL3A1, SLC43A3, ADAMTS2, CPXM1, H2BC18, TNFRSF10D, SEMA3B, PNP, IL33, ANXA3, NRG1, LMOD1, GJD3, BOC, SAMD12, GPC6, NREP, NICN1, BRCA2, TMEM170B, TEX30, ZC3HAV1, CEBPG, SLC38A4, CNIH3, VSIR, SLC7A11, OSBPL7, PHETA2, CEP20, TRIR, MMP1, NUDT14, SHOX, AGO2, VASH1, KIAA1755, ADIRF, SNED1, SACK1H, DCHS1, H3-7, CDC25A, BTBD7, ADAMTS4, EPHB3, KCNK6, CXCL11, SYNDIG1, SALL2, PPP1R15A, GET1, DLGAP5, GBP5, SESN2, C1QTNF5, DAAM2, IL11, PRUNE2, SKA1, ZMAT3, L1CAM, CHST10, SHTN1, SLC39A8, CDC45, PPL, SMOX, CCNE2, HTRA3, GINS4, BRI3BP, BTN3A3, ZBTB37, COL5A1, ACVRL1, BMF, CDK19, SLC7A2, EPB41, CERK, H2BC5, PLCXD3, PGBD4, ACSS1, RASA4, SERPINH1, SYTL5, CCDC68, CUL3, PCDHGA6, NRP2, INSYN2B, MCTP1, NLRP10, CREB3L1, ZNF70, AGPAT5, OLFML1, ATAD2, GPR173, MGARP, MTHFD2, PCK2, FOXL2NB, NCEH1, WNT2, TNFRSF14, NFKBIZ, GABRE, CHRM2, LMCD1, DDAH2, RNASEL, CLIC3, CD83, ROR2, DTL, SUMF1, SIGIRR, ACTG2, SRRM3, CORIN, SYT15, NEDD4L, RAB4A, SYNJ2BP, GUF1, EPAS1, POLR1G, FLT1, SMTN, PELI1, POSTN, CCDC15, H1-2, ANO3, PLEKHG3, PPP2R5C, CSF3, MYL9, PPFIA4, KCNMA1, SIX2, LAMP3, HOXC6, MFSD2A, COLEC12, ALDH1A1, CXCL1, PTCHD4, ZFYVE28, MUC1, ESF1, FGF2, GCH1, GRIA1, TNS1, XDH, PGAP1, E2F1, PKP4, ARHGEF35, TBX4, TAF15, MEPCE, RND3, GPRC5B, RNASE4, SYNC, GDNF, CD274, MMGT1, RFLNB, ELOVL6, SCD, CXCL5, CRISPLD2, AVPI1, ZFP69B, ABI3BP, CRABP2, DUSP4, PPP1R3B, DIXDC1, UBE4B, SETBP1, ZNF608, RPL23, PTPRG, CNN1, LRRC2, GTPBP4, SMAD6, MTURN, ACTC1, COL15A1, PDGFRB, TNFSF12, LRRC49, CLDN1, DUSP5, SPRED2, PDK3, IL1B, PCDHGA5, TRIM56, TRO, HSD11B1, RHOBTB1, MEMO1, ERRFI1, H2BC8, PTPN11, PCDHGB1, DUS4L-BCAP29, LIF, PLCD1, OLFML2B, SYT16, PPP4R4, RARRES2, ADAMTS7, TIMP3, CSDE1, HAT1, CSRP2, HBEGF, LDB2, JPH2, OTUD3, CCN3, TNFAIP6, PIK3C2B, SPOCK1, FIGN, SAPCD2, RBM8A, ERN1, ARB2A, TIMM21, LIMS2, CGA, CXCL12, RAB7B, TMEM168, DUSP6, GASK1B, ACOX2, MPP4, HSPB2, CPED1, KIF20A, MYADM, SLC6A15, CFH, ADAMTS10, CENPA, SLC12A8, RFC3, DMKN, TNXB, TSPOAP1, IL20RB, NYNRIN, TRIB3, RASSF4, CRLF1, PTGIS, CCNB1IP1, PPP4R3B, NPIPB5, EREG, KRT81, CYFIP2, ISLR, C1QTNF6, SBSPON, COL1A1, SETD7, ODC1, ITGA7, KCNJ2, TMEM79, FAM107B, GTF2IRD2, RUMY4, RDH10, PTK2B, ASNS, TMEM119, MAF, ISY1-RAB43, APOBEC3B, COXFA4L3, ATOH8, ESM1, TRIM16, IER3, MALL, RCAN1, NDN, LBH, LHPP, KRT7, AKAP6, CSDC2, SLC35F3, IL7R, ANGPTL2, ACCS, COL17A1, DCN, IL32, GABPB2, PMP22, MAGED4, IGF2, KRT18, GCOM1, SHMT2, DCAF6, CEP120, FEM1A, TENT5C, KLHL15, FRMD3, GLIPR2, PTGDS, MATR3, POLE, RSL24D1, TINAGL1, TFPI2, ROBO4, CHDH, FBXL2, RAP1GAP2, COMP, TTLL3, PCDHGA7, H4C8, PIK3IP1, TCF21, NACAD, PALLD, TBC1D8B, CXCL6, PPP1R3C, CCND2, ASB1, REX1BD, SLC49A3, FOXL2, CCDC8, DDIT4, PCDHGA2, GALNT12, HEG1, VLDLR, MXD4, DHRS3, PLAT, SERPINB7, SMARCD3, CPA4, CHAC1, ID2, TRAF5, ORAI3, RPL6, H2BC4, TGFBI, TUB, LOX, PRELP, MAEA, CDA, NETO1, SELENOP, CTHRC1, MTO1, GDPD5, MMP10, RPF2, TNS2, FAXDC2, ZNF850, AIM2, CXCL2, PCDHGB2, CXCL3, P4HA3, SH3GL2, TM4SF1, TPCN2, IRAG1, DIRAS1, MCM6, ZSCAN26, XKR8, NR4A2, SERPINB2, NIPSNAP3A, SPARC, IL6, MGP, RAB3IL1, PCDHGA11, RCN2, G0S2, PNMA8A, ITGBL1, CDKN3, SLC18B1, TGFB1I1, ADORA2A, OSR2, PLCXD1, ADAM8, TPCN1, FBXO28, NPHP1, NXPH3, IL1A, GALNT15, ADAMTS15, SAMD11, OGFRL1, CXCL8, SMO, TYMP, UXS1, IL13RA2, NAALADL1, MARCHF3, SDC3, RASGRF2, SERPINF1, LRRC8C, NT5DC2, PDE5A, UPK3BL1, GPD2, GSTA4, NFIB, KIAA1614, ADM2, PLPP4, BNC1, TWNK, UNKL, SVBP, STRA6, DOCK4, MYL5, CSGALNACT1, MAPKAP1, MARCKS, KSR1, PTGS2, COL1A2, TRIM46, SNX18

Column: pnas.2121453119.sd01.xlsx-S1_DEGs_Limma_Voom-Unnamed_5
Genes (145): ANOS1, PTGS2, TSPAN2, LAMC3, ZNF608, AKR1C1, DLL4, GAS7, INA, TRIM55, ADRA1D, CPED1, MEST, XAF1, DHRS3, STRA6, ZNF804A, GATA6, COL15A1, EEIG2, PTGIS, HSPB8, ADGRD1, RAB27B, H2BC12, MAP3K4, NTN1, POSTN, TIMP3, CLDN1, NETO1, MLLT11, MMP16, POU2F2, COMP, MEDAG, OTUD3, PKMYT1, L1CAM, KCNG1, MMP10, CHI3L1, TWIST1, PTCHD4, VEGFA, EREG, H2BC5, LRRC15, ZNF853, ZC3HAV1, NOX4, SHISAL1, HRH1, ELN, TGFBI, FAM111B, CAMK1G, FOXL2, FLT1, ACKR4, SSTR1, CNN1, PCDHGB4, C3, CXCL12, NRP2, OSR1, RNASE4, TMEM65, NEURL1B, BACC1, SETBP1, SH3GL2, HTRA3, DMKN, PTGFR, KCNN2, DPYSL3, HR, SCUBE3, TRIM47, LAMA3, TIGAR, CYP1B1, MGP, APCDD1, PRUNE2, GLRX, GINS4, ITGA6, ADAMTS7, GEM, LHX9, ACTG2, RGS4, ROR2, SOD2, MCAM, IGFBP3, ITGA11, EGR1, SPOCK1, APOL6, ACTA2, ITGB3, SLCO2A1, SYNDIG1, DCHS1, TINAGL1, C4B, WNK4, SERPINB7, MTURN, VCAN, PLOD2, TRIB3, TNFRSF10D, GPC6, HECTD2, GAS1, WNT2, KRTAP1-5, CAMK4, CRLF1, PPP1R13L, SFRP1, MN1, IGF2, DUSP4, DUSP6, KLF4, TNXB, SPHKAP, UNC13A, LMCD1, RARRES2, GFRA1, PLK2, KRT7, RNF152, ZIC1, AKR1C2, MID1, RARB, OLFML2B

Column: pnas.2121453119.sd01.xlsx-S3_low_cut-off_DEGs-DEGs_P_0_1_and_Log2FC_0_5
Genes (36): QPCT, FERMT1, RERG, TRIB1, DAB2, SCG5, CWC27, MTARC1, CNTNAP2, HCCS, TLCD4, ZC3HAV1, SCIN, DDAH1, COL2A1, TIMP3, RPS6KA6, PKP2, ARHGEF16, ZFP62, SBK1, SKIC3, PODXL, MEGF8, EMILIN2, LLGL2, RASSF2, LEPR, SEC31A, SQLE, HMOX1, ATF4, MYEF2, SNAI2, EIF4EBP1, RASSF5
